Source: Rummagene, which extracts columns of genes from supplementary tables. Genes are given as human symbols even where the study used another organism, and not in the table's order.

Genes (5): C6orf47 F2 F3 F5 PRB3
Column: 12917_2020_Article_2594.nxml--Farm; 12917_2020_2594_MOESM1_ESM.docx-0-Farm; 12917_2020_2594_MOESM1_ESM.docx-1-Farm; 12917_2020_2594_MOESM1_ESM.docx-2-Farm
Caption: and batches (Table 7). Detailed information about farms and housing is found in Table **8**  Information on study farms, studied animals and straw provisions. Identical Farm number (within farm id) indicates that the farm produced both grower and finisher pigs. C indicates Control treatment and ES Extra Straw treatment [5]CG1G2G4F2F3F4F5

Paper: PMC7542705
